Paper: PMC4982114 (part 3 of 3)
Gene lists read by software from the paper's tables and supplementary files (Rummagene). Names were converted to human gene symbols, whatever the organism studied; row order is not kept.

Column: 12885_2016_2597_MOESM7_ESM.xlsx-Table_S7C-Unnamed_1
Genes (485): A2M, ABI3BP, ACP5, ADAMDEC1, ADAMTS17, ADAMTS2, ADAP1, ADGRD1, ADGRG5, ADGRL3, ADK, ADRA1B, AGAP2, AIF1, AKAP12, ALDH1L2, AMMECR1, AMPH, ANKS1B, APBB1, APOD, APOL6, ARHGAP25, ARHGAP33, ARHGEF6, ARMCX4, ASRGL1, ASTN1, ASXL3, ATCAY, ATP1A3, ATP2A3, ATP6V0D2, AUTS2, B3GALT1, B4GALNT4, BATF2, BCAN, BCAS1, BCL11B, BEND4, BEX1, BEX2, BEX4, BGN, BRDT, BRINP3, BRIX1, BRSK2, BTBD17, C1QL1, C1QTNF3, C1S, C3, C4B, CACNG7, CAMSAP2, CASKIN1, CASP1, CBS, CBX5, CCDC80, CCDC88B, CCL11, CCL17, CCL24, CCL5, CCL8, CCN4, CCN5, CCND3, CCR2, CD274, CD3D, CD3E, CD3G, CD4, CD6, CD74, CD83, CD8A, CDH11, CDH18, CDH6, CDK16, CFB, CHD7, CHDH, CHN2, CHST3, CIITA, CISH, CLDN11, CLEC7A, CLU, CNMD, CNP, CNTN1, COBL, COL11A1, COL11A2, COL12A1, COL14A1, COL1A1, COL1A2, COL20A1, COL22A1, COL28A1, COL5A2, COL6A3, COL6A5, COL9A1, COL9A2, COL9A3, CORO2A, CPXM1, CR2, CSPG4, CSPG5, CTLA4, CTSH, CTSS, CX3CR1, CXADR, CXCL10, CXCL16, CXCL9, CXCR6, CYFIP2, CYP7B1, CYSLTR2, CYTIP, CYTL1, DDHD1, DDR1, DDX60, DEPDC7, DGKQ, DHX58, DIO2, DLL3, DMD, DMRTA1, DNAJC21, DNASE1L3, DNM3, DOCK8, DOK7, DRAM1, DTX3L, ECHDC2, EFS, EGR1, EGR2, ELAVL2, ELOVL4, EML5, EPHX4, EPSTI1, ERBB3, F7, FA2H, FAM13C, FAM161A, FAM181B, FANCB, FBLN2, FBN1, FBN2, FCGR1A, FCHO1, FGD2, FGFR3, FGFRL1, FGL2, FMN2, FNDC1, FNDC4, FOXRED2, FRY, FSCN1, GALE, GATM, GBP1, GBP2, GBP4, GBP5, GBP6, GBP7, GJB1, GPAT2, GPR155, GPR17, GPR171, GPR25, GPR65, GPRASP2, GREM2, GRIA3, GRIK3, GRK3, GSPT2, GZMA, H1-10, HECTD2, HES3, HOOK1, HRH2, HS6ST2, HSD11B1, HTRA3, ICAM1, ICOS, IFI44, IFIH1, IFIT1, IFIT3, IGF1, IGF2BP3, IGFBP5, IGSF9B, IKZF3, IL10RA, IL11, IL12RB1, IL18BP, IL18R1, IL27RA, IL2RA, IL2RB, IL7R, IRAG2, IRF1, IRF7, IRF8, ITGAL, ITGAX, ITGBL1, ITK, ITPR2, JAG1, JAKMIP2, JAML, JRK, KANK1, KCNIP3, KCNJ10, KIF1A, KLRK1, KMO, KY, LAG3, LAIR1, LBP, LCK, LGI3, LHFPL3, LIFR, LIMS2, LINGO3, LMBRD2, LMTK1, LOX, LOXL1, LPL, LRCH2, LRP11, LRRTM2, LTB, LY6E, LY6S, LY86, MAG, MAMLD1, MAPK4, MATK, MCTP2, MFAP5, MFSD2A, MMP13, MMP15, MMP16, MMP2, MOG, MORC4, MPPED2, MRC2, MTM1, MTSS2, MX1, MX2, MYO16, MYO5B, MYO7B, MYT1, N4BP2, NACAD, NALCN, NANOS1, NAV3, NCAM2, NFE2L3, NGFR, NHSL1, NKG7, NOVA1, NR2F6, OAS2, OAS3, OASL, OLIG1, OLIG2, OMG, OPCML, OSBP2, OSMR, OSR2, OTOF, PAPSS2, PARP14, PARP9, PCDH10, PCDH15, PCDH17, PCDHGA6, PCLO, PCSK5, PDCD1LG2, PDXP, PDZRN4, PHLDA2, PHLDB1, PIEZO2, PKNOX2, PLA2G2F, PLAC8, PLBD1, PLEKHA4, PLEKHA7, PLEKHB1, PLLP, PLP1, PLPP3, PLXDC2, PLXNB3, PNMA3, PNMA5, PODN, POLA1, POLQ, POLR2L, POLR3K, POSTN, POU3F2, PPFIA2, PPFIA4, PPP1R16B, PPP2R2B, PPP6R2, PRDM1, PRR5L, PSTPIP2, PTPRC, PTPRZ1, PYHIN1, RAB19, RAB39B, RAD1, RALGPS1, RAP1GAP, RASGRP1, RCOR2, RECQL4, REPS2, RFFL, RGS2, RLBP1, RNF144A, RNF183, RNF19B, RRAGB, RTP4, SALL3, SCN7A, SCRG1, SDC3, SEC16B, SEMA3D, SEMA4A, SEMA4D, SEMA4G, SEMA6A, SEPTIN3, SERINC5, SERPINE2, SERPING1, SFMBT2, SFRP1, SH2D2A, SHC3, SHISA7, SLA, SLAMF7, SLAMF8, SLC1A1, SLC22A17, SLC2A12, SLC47A1, SLC5A1, SLC5A8, SLC7A2, SLFN5, SLIT3, SLITRK3, SLITRK5, SMAD9, SMOC1, SNCAIP, SNX22, SORL1, SOX2, SOX6, SOX8, SP100, SP110, SP140, SPIN4, SPINT1, SPON1, SRPK3, STAT1, STAT2, STK32A, STON2, SULF1, SUV39H2, SVEP1, SYBU, SYN2, TAB1, TAF5, TAFA4, TCF12, TCP11L2, TFCP2L1, TFPI2, TGFA, THY1, TIMP3, TM6SF1, TMEFF1, TMEFF2, TMEM200A, TMEM278, TMEM63B, TNC, TNFSF10, TNFSF14, TNR, TOR3A, TPPP, TRAFD1, TRO, TRPM2, TUBB2B, TUBB4A, TUBE1, TULP4, UBA7, UBD, UBXN10, UCHL1, UGDH, UNC13D, USP18, USP44, USP54, VASH1, VDR, VEGFA, WASF3, WNT4, WSCD1, ZBP1, ZMYND15

Column: 12885_2016_2597_MOESM7_ESM.xlsx-Table_S7D-Unnamed_1
Genes (137): ABLIM1, ACAA2, ACTN1, ADGRA2, ADGRG1, AEBP1, AFAP1, AGPAT2, AKAP6, AMDHD2, ANXA11, ANXA5, ARHGAP29, ARHGAP42, ARHGAP9, ARHGDIB, ARPC2, ARSG, ATP11A, ATXN7L1, B3GNT3, B4GALT7, BHLHE41, CAVIN2, CD44, CDKL2, CHCHD6, CHD3, CLIP1, CRIM1, CUX1, CYBA, DEF6, DOCK11, DPP7, EHBP1L1, ELK3, EMB, ENG, EPDR1, EVA1B, FMN1, FTH1, GALC, GNAI2, GPC1, GPR137B, GPSM3, GPX8, GSTM1, GSTM2, GXYLT2, GYPC, H1-2, HCFC1R1, HMOX1, HPSE, HTATIP2, HYAL1, IGF2R, IGFBP4, IL3RA, ISYNA1, JMJD8, KANK2, KIAA1217, KIRREL1, KRT80, LAMA5, LAMP1, LDAF1, LDLRAP1, LIPA, LRP5, LXN, MBNL3, METTL27, MICALL2, MMP14, MR1, MRTFB, MYO1B, MYO1E, NABP1, NAGK, NAGPA, NCEH1, NDRG1, NEK6, NFE2L2, NIBAN1, NR2F2, NRP2, OSBPL3, OSBPL5, OSGIN1, PALM2AKAP2, PEAR1, PEG10, PHLDB2, PLEKHB2, PLXNA1, PON3, PTGR2, RAB11FIP1, RIN3, RPS6KA2, RREB1, RXRA, SCARF2, SDC4, SDK1, SH3BP5, SH3PXD2B, SIAE, SIK1, SLC48A1, SLC9A9, SOX9, ST3GAL1, ST6GAL1, ST6GALNAC6, STEAP3, SUMF1, TBC1D2, TBKBP1, TES, TIMP2, TM4SF1, TNFAIP2, TRAPPC6A, TSPAN17, TTC12, TUBA4A, UAP1L1, VAMP8, ZFP36L1

Column: 12885_2016_2597_MOESM13_ESM.xlsx-Table_S6A-Unnamed_1
Genes (983): A2M, A4GALT, ABCA9, ABCC3, ABCC5, ABCD2, ABCG1, ABI3, ABI3BP, ABR, ACAP1, ACE, ACKR3, ACOD1, ACP2, ACP5, ACSBG1, ACSF2, ACSL1, ADAM11, ADAMDEC1, ADAMTS15, ADAMTS4, ADAMTS5, ADAP1, ADAP2, ADCY7, ADGRA2, ADGRL2, ADORA2A, ADORA2B, AEBP1, AFAP1, AGAP2, AGPAT2, AGTRAP, AIF1, AKAP6, AKNA, ALAS1, ALDH1B1, ALDH1L1, ALDH3B1, ALPK1, ALS2CL, AMDHD2, ANGPT4, ANGPTL4, ANK1, ANTXR1, ANXA11, ANXA3, AOAH, AOC3, APBA1, APOBEC1, APOBR, APOC1, APOC2, APOL6, ARAP1, ARG2, ARHGAP25, ARHGAP27, ARHGAP30, ARHGAP42, ARHGAP45, ARHGAP9, ARHGDIB, ARHGEF3, ARID3A, ARL11, ARL5C, ARRB2, ARRDC4, ARSG, ARSK, ART3, ASB11, ASPN, ATF3, ATP13A2, ATP2A3, ATP2B2, ATP2B4, ATP6AP2, ATP8B1, ATP8B4, ATXN1, ATXN7L1, B3GNT8, B4GALNT1, B4GALT1, BAIAP3, BATF, BATF3, BCL11A, BCL2L11, BCO2, BFSP1, BHLHE41, BIRC3, BLNK, BLVRB, BMP2K, BMPER, BNC2, BST1, BTBD17, BTG1, BTK, BTLA, C1QTNF1, C1QTNF2, C1QTNF3, C5AR2, C6, CACNA1C, CACNA1D, CACNA2D1, CALHM6, CAMK1D, CAMK2B, CAMK4, CAMP, CARD11, CARD9, CASP1, CASP8, CAVIN2, CBFA2T3, CBR3, CCDC102A, CCDC12, CCDC125, CCDC88B, CCL17, CCL2, CCL22, CCL24, CCL3, CCL4, CCL8, CCR1, CCR5, CCR9, CCRL2, CD177, CD180, CD2, CD22, CD226, CD247, CD248, CD27, CD274, CD300A, CD300LB, CD300LD, CD300LF, CD34, CD36, CD38, CD3D, CD3E, CD3G, CD4, CD40, CD48, CD5, CD52, CD55, CD6, CD69, CD7, CD74, CD80, CD83, CD86, CD8A, CD8B, CD96, CDC42EP3, CDH11, CDKL2, CDS1, CDSN, CDYL2, CEACAM16, CEACAM19, CEPT1, CERK, CFB, CGNL1, CHCHD6, CHD3, CHGA, CIB2, CLCF1, CLCN7, CLEC10A, CLEC12A, CLEC1B, CLEC2D, CLEC3B, CLEC4E, CLEC5A, CLEC7A, CLEC9A, CLGN, CLIP1, CLSTN2, CMKLR1, CNDP2, CNR2, COL14A1, COL1A2, COL5A2, COL6A5, CORO1A, CORO1B, CORO7, COTL1, CPT1A, CPXM1, CRABP2, CREG1, CRIP1, CRLF2, CRYBG3, CSF1R, CSF2RA, CSF2RB, CSF3R, CSGALNACT1, CST7, CTLA4, CTSC, CTSE, CTSK, CTSW, CTSZ, CUX1, CX3CL1, CXCL10, CXCL11, CXCL12, CXCL9, CXCR3, CXCR4, CXCR6, CYB5A, CYBA, CYBB, CYGB, CYP1B1, CYP2E1, CYRIA, CYS1, CYSLTR1, CYSLTR2, CYTIP, CYTL1, DAPK1, DAPP1, DAXX, DCSTAMP, DDHD1, DDX3Y, DENND2D, DHRS4, DHRS9, DMD, DNASE1L3, DNASE2, DOCK11, DOCK2, DOK1, DOK2, DOK3, DOP1B, DPEP1, DPEP2, DRAM2, DSE, DUSP5, ECM2, ECSCR, EGFR, EHBP1L1, ELF4, ELK3, ELMO1, EMB, ENGASE, ENTPD1, ENTPD2, EOMES, EPAS1, EPDR1, ETV3, EVI2B, F10, FABP7, FAM124A, FAM20C, FAM53B, FAM78A, FAS, FASLG, FAT4, FBLN7, FBXW10, FCER1G, FCGR1A, FCHO1, FERMT3, FES, FGD2, FGD4, FGD6, FGFR1, FGFR3, FGL2, FGR, FLI1, FLRT2, FMN1, FMNL1, FNDC1, FPR2, FRMD4B, FTH1, FUT4, FUT7, FZD7, GABRA3, GALC, GALNT15, GALNT6, GAS1, GBGT1, GBP1, GBP4, GCH1, GCNT1, GDA, GDF10, GEM, GGT5, GIMAP1, GIMAP4, GIMAP6, GIMAP7, GIMAP8, GLA, GLIPR1, GLIPR2, GMFG, GNAI2, GNG2, GNGT2, GPATCH3, GPC3, GPR132, GPR137B, GPR141, GPR157, GPR171, GPR174, GPR18, GPR183, GPR35, GPR55, GPR65, GPR68, GPR84, GPSM3, GPX3, GRAP, GRAP2, GRB10, GRK2, GRK3, GSDMD, GSN, GSTM1, GSTM2, GSTT2, GXYLT2, GYPC, GZMA, GZMB, GZMK, HAAO, HAVCR2, HCAR2, HCK, HDGFL3, HECTD2, HEXB, HFE, HGF, HHEX, HIC1, HIVEP3, HLX, HMOX1, HMOX2, HOPX, HOXB4, HPGDS, HPN, HPS3, HPSE, HRH2, HSD11B1, HSPA12A, HTR2A, HTR7, HTRA1, HTRA4, HVCN1, ICAM1, ICOS, ICOSLG, ID2, IDO1, IER5, IFI30, IFIT2, IFITM1, IFNAR2, IFNG, IFNGR1, IFNGR2, IGF2R, IGFBP4, IGFBP6, IGFBP7, IGSF6, IKBKE, IKZF1, IKZF3, IL10RA, IL10RB, IL12RB2, IL13RA2, IL16, IL18BP, IL18R1, IL18RAP, IL1A, IL1B, IL1R1, IL1R2, IL1RN, IL21R, IL27, IL2RA, IL2RB, IL2RG, IL36R, IL6R, INHBB, IRAK2, IRAK3, IRF4, IRF5, ISYNA1, ITGA1, ITGA7, ITGA9, ITGAL, ITGAM, ITGAX, ITGB7, ITK, ITPRIPL2, JAG1, JPH2, KALRN, KANK2, KAZN, KCNA3, KCNK6, KCNN4, KCTD12, KDM5D, KIAA1217, KIF9, KIRREL1, KLF2, KLF4, KLHL6, KLRC1, KLRC2, KLRD1, KLRK1, KRT7, KRT80, KSR2, KYNU, LACTB, LAIR1, LAMA5, LAMP1, LAYN, LCK, LCP1, LCP2, LDAF1, LDLRAP1, LEF1, LFNG, LGMN, LIFR, LILRA6, LILRB4, LIMD2, LIPA, LIPN, LMO2, LMO4, LONRF3, LPCAT2, LPL, LPXN, LRCH1, LRP3, LRRC25, LRRC32, LRRK1, LST1, LTA, LTB, LTC4S, LTF, LY86, LY9, LY96, LYL1, MAB21L3, MAF, MAFB, MAMDC2, MAN1C1, MAN2A1, MAN2B1, MANBA, MAP3K8, MAPDA, MAPK4, MAPKAPK3, MARCHF1, MBNL3, MCF2L, MCL1, MCOLN2, MDFIC, MEF2C, MEFV, MERTK, METRNL, METTL27, MFAP4, MFNG, MGAT5, MGMT, MITF, MLXIP, MMP11, MMP14, MMP25, MMP27, MMP28, MMP3, MMP8, MNDA, MOB3B, MOB3C, MORC3, MPO, MPPE1, MR1, MRGPRE, MRGPRG, MRTFB, MSR1, MST1R, MTHFR, MX1, MYH10, MYO1E, MYO1G, N4BP2L1, NAAA, NAALAD2, NABP1, NAGK, NAGPA, NBEAL2, NCF2, NCF4, NCR1, NDRG1, NECAP2, NECTIN1, NEURL3, NFASC, NFATC2, NFE2, NFE2L2, NFKB1, NFKBIA, NFKBID, NGFR, NHERF1, NIBAN1, NID1, NINJ1, NKG7, NLRC3, NLRP3, NOD2, NOS2, NOTCH2, NOTCH4, NPC2, NPPB, NPPC, NR1H3, NR2F2, NR2F6, NRN1, NRP1, NRP2, NRROS, NSD1, NTNG2, NTPCR, NUAK2, NUPR1, NWD1, OAF, OGN, OLFM1, OLR1, OSBPL3, OSGIN1, OTULINL, P2RX4, P2RY12, P2RY6, PANX1, PAOX, PARVG, PCK1, PCP4L1, PCSK5, PDCD1, PDCD1LG2, PDE3B, PDGFB, PDLIM2, PDPN, PEAR1, PENK, PF4, PFKFB4, PGLYRP1, PGLYRP2, PHACTR2, PHF11, PHLDB2, PI16, PIK3CD, PIK3CG, PIK3R5, PIK3R6, PILRA, PIM1, PIP4K2A, PIWIL2, PKIB, PLA1A, PLA2G2D, PLA2G4A, PLAC8, PLAUR, PLBD1, PLCB2, PLCG2, PLEKHO2, PLXDC1, PLXNA4, PLXNC1, PLXND1, PMAIP1, PODN, PODNL1, PON3, POSTN, POU2F2, PPARG, PPFIA4, PPM1H, PRCP, PRDX1, PRDX5, PRF1, PRKCB, PRKCD, PRKCH, PROCR, PRR5L, PRRG3, PRSS35, PSAP, PSEN2, PTAFR, PTGER2, PTGER4, PTGES, PTGIR, PTGR2, PTPN18, PTPN22, PTPN6, PTPN7, PTPRC, PTPRCAP, PTPRE, PTPRJ, PYCARD, PYHIN1, RAB11FIP1, RAB19, RAB20, RAB27A, RAB29, RAB32, RAB3IL1, RAB43, RAB8B, RAC2, RAP1GAP2, RASA4, RASAL3, RASGEF1B, RASGRP1, RASSF2, RASSF4, RASSF5, RBM47, RCSD1, REL, RGL1, RGS1, RGS10, RGS14, RHBDF2, RHOB, RHOH, RHOV, RIN2, RIN3, RINL, RIPK3, RNASE6, RNASEL, RNF144B, RNF149, RNF150, RNF180, ROGDI, RPL39L, RPS6KA2, RREB1, RTL6, RUNX1, RUNX2, RXRA, S100A8, S100A9, S1PR3, S1PR4, SACK1F, SAMD3, SAMHD1, SAMSN1, SASH3, SAT1, SCARF2, SEL1L3, SELL, SEMA3G, SEMA4A, SEPTIN1, SERPINB8, SERPINF1, SFN, SGK3, SH2D2A, SH2D3C, SH3BGRL, SH3BGRL3, SH3BP2, SH3BP5, SH3TC1, SHC2, SIAE, SIGLEC5, SIPA1, SIRPA, SKAP1, SLA, SLA2, SLAMF6, SLAMF7, SLAMF8, SLAMF9, SLC14A1, SLC16A10, SLC17A6, SLC25A20, SLC27A3, SLC28A2, SLC29A3, SLC2A4, SLC2A6, SLC31A2, SLC35D2, SLC36A1, SLC40A1, SLC43A3, SLC6A7, SLC7A2, SLC7A7, SLC7A8, SLC8A1, SLC9A4, SLC9A7, SLC9A9, SLCO2B1, SLCO4A1, SLFN5, SMAGP, SMPD3, SNAI3, SNAPC5, SOAT1, SOX13, SOX9, SPIB, SPIC, SPINT2, SPN, SRGN, SSH3, ST8SIA1, ST8SIA4, STAB1, STAB2, STAT4, STAT5A, STYK1, SULT1A1, SUMF1, SUSD3, SVIL, SYNJ1, SYNPO2, TAFA3, TARM1, TBC1D10C, TBC1D2, TBC1D2B, TBC1D8, TBC1D9, TBKBP1, TBX3, TBXAS1, TCIRG1, TDO2, TENT5C, TES, TEX14, TFEC, TFPI2, TGFB1, TGFBR3, TGM2, THBS4, THEMIS, THRB, THY1, TICAM2, TIFA, TIFAB, TIGIT, TIMP2, TIMP3, TIPE2, TIPE3, TLR1, TLR2, TLR4, TLR6, TLR7, TLR8, TM4SF1, TM4SF19, TMEM106A, TMEM150B, TMEM171, TMEM219, TMEM50B, TMEM51, TMPRSS4, TMSB4X, TNF, TNFAIP2, TNFRSF11A, TNFRSF14, TNFRSF4, TNFSF10, TNFSF11, TNFSF14, TNFSF15, TNFSF8, TNIP3, TNNI3, TNNT2, TNS4, TPCN2, TPD52, TPSB2, TRAF1, TRAF3IP3, TRAF5, TREML2, TREX1, TRIM29, TRIM36, TRPM2, TSKU, TSPAN11, TSPAN33, TSPOAP1, TTC38, TTC7A, TUBA4A, TUSC1, TXK, TXNIP, TYK2, TYROBP, UBASH3A, UCP2, UCP3, UNC13D, UNC93B1, UTY, VAMP8, VASP, VAV1, VCAM1, VEGFC, VGLL3, WAS, WFS1, WNT10A, WNT2B, WNT6, ZAP70, ZC3H12A, ZDHHC14, ZDHHC18, ZFP36, ZFP36L1, ZFP36L2, ZMYND15

Column: 12885_2016_2597_MOESM13_ESM.xlsx-Table_SB-Unnamed_1
Genes (276): ACAT2, ACSS2, ADAMTS17, ADGRL3, AHCY, AHI1, AMPH, ANGPTL6, ANKRD28, ANKS1B, APBB1, ARHGAP33, ARHGAP35, ARPC1A, ASRGL1, ASTN1, ASXL3, ATAD3A, ATCAY, ATG9B, B3GAT2, B4GALNT4, BAHCC1, BCAN, BCAS1, BCL7A, BEX2, BEX4, BICD1, BPGM, BRDT, BRINP2, BRINP3, BRSK2, CACNG7, CAMSAP2, CAPN6, CAV2, CBS, CCND3, CDH18, CDK16, CDK2AP1, CENPV, CHDH, CLDN11, CNMD, CNP, CNTN1, COBL, COL11A1, COL11A2, COL20A1, COL9A1, COL9A2, COL9A3, CR2, CRYL1, CSPG5, CTDSPL, CTNNAL1, CTXN1, CYFIP2, DDR1, DHCR24, DHRS13, DLL3, DMRTA1, DNAJC22, DNM3, DOK7, DPF1, DTNB, ECHDC2, EFS, ELAVL2, ELOVL4, ELOVL7, EML5, EPHX4, EPN2, ERBB3, FA2H, FAM131B, FAM13C, FAM161A, FAM171A1, FAM181B, FASN, FGFRL1, FMN2, FRY, FSCN1, GALE, GAREM1, GGT7, GLS2, GNAO1, GPR155, GPR17, GPR25, GRIK3, GSPT2, GSTM5, HACD1, HES3, HOOK1, HSD17B7, ID1, IFT27, IGF2BP3, IGSF9B, ITPR2, JAKMIP2, JRK, KCNIP3, KIF21A, KLF5, KLHL13, KRT8, LDHB, LHFPL3, LIMS2, LINGO3, LMTK1, LRCH2, LYPLAL1, MAGED1, MCTP2, MDGA2, MFSD2A, MMP15, MMP16, MOG, MORC4, MPPED2, MTSS2, MYO5B, MYO7B, MYT1, NAA10, NACAD, NALCN, NCAM2, NFE2L3, NHSL1, NME4, OLIG1, OMG, OPCML, OSBP2, OSR2, OTOF, OVGP1, PCBP4, PCDH10, PCDH15, PCDHB11, PCDHGA6, PCLO, PCMTD2, PCYT2, PDXP, PDZRN4, PHLDA2, PHLDB1, PIM3, PKIA, PKNOX2, PLA2G2F, PLEKHB1, PLLP, PLP1, PLXNB3, PNMA3, PNMA5, POLR2L, POU3F2, PPFIA2, PPP1R14B, PPP1R16B, PPP2R2B, PPP6R2, PRKAA2, PRKCQ, PRMT7, PRUNE1, PSTPIP2, PTPN14, PUS7, RAB34, RALGPS1, RANBP17, RAP1GAP, RARS1, RASAL2, RCOR2, REPS2, REV3L, RFFL, RND2, RORC, RTKN, SCFD2, SCRG1, SEC16B, SEMA3D, SEMA4G, SEMA6A, SERINC5, SFMBT2, SH3BP4, SH3D19, SH3TC2, SHC3, SLC19A1, SLC22A17, SLC25A23, SLC25A27, SLC2A1, SLC2A12, SLC35B2, SLC47A1, SLC5A1, SLC5A8, SLITRK3, SLITRK5, SMAD9, SMOC1, SNX22, SNX25, SOX12, SOX2, SOX6, SOX8, SRPK3, ST3GAL6, SYBU, SYT14, SYTL2, TAB1, TAFA4, TANGO6, TCF12, TCP11L2, TET1, TFCP2L1, TGFA, THOP1, TIMCC, TLCD1, TLCD3A, TM7SF3, TMEFF2, TMEM278, TMEM63B, TNR, TPPP, TRAF4, TRIB2, TSPAN4, TUBB2B, TUBB4A, TULP4, UBXN10, UGDH, URM1, USP44, USP54, VEGFA, WASF1, WASF3, WNK4, WNT4, XKR5, ZSWIM5

Column: 12885_2016_2597_MOESM13_ESM.xlsx-Table_S6C-Unnamed_1
Genes (6): AGT, CLCA1, CTXN1, GPNMB, SEMA4G, SULF2

Column: 12885_2016_2597_MOESM13_ESM.xlsx-Table_S6D-Unnamed_1
Genes (13): ADAMTSL4, AK1, AMPD3, C1S, CLU, CP, EPHX1, GHR, HTRA3, MASP1, OSMR, SPP1, THBS2

Column: 12885_2016_2597_MOESM14_ESM.xlsx-Table_S9A-Unnamed_1
Genes (1938): A2M, AARS2, ABCA1, ABCA13, ABCA9, ABCC3, ABCD1, ABCD2, ABCG1, ABHD14A, ABI3, ABI3BP, ACAN, ACAT2, ACE, ACER3, ACOD1, ACP2, ACP5, ACSL4, ACSS1, ACVR1C, ADAM11, ADAM19, ADAM8, ADAMDEC1, ADAMTS15, ADAMTS2, ADAMTS20, ADAMTS5, ADAMTS7, ADAP1, ADAP2, ADCY3, ADCY7, ADGRB3, ADGRD1, ADGRE1, ADGRG5, ADGRL3, ADGRV1, ADI1, ADM, ADORA2A, ADRA1B, ADRA2A, ADRB1, ADRB3, ADSL, ADSS1, AFAP1, AFAP1L1, AFF2, AGAP2, AGT, AHCY, AHSA1, AIF1, AIF1L, AIG1, AIMP2, AJUBA, AKAP1, AKAP12, AKAP13, AKNA, ALDH1A2, ALDH2, ALDH5A1, ALDH9A1, ALOX15, ALOX5AP, ALPK1, ALS2CL, AMHR2, AMOT, AMOTL1, AMPH, AMZ1, ANG, ANGPT1, ANGPT4, ANKRD29, ANKS1B, ANKS6, ANP32E, ANPEP, ANTXR1, AOAH, AOC3, APBA1, APLN, APOBEC1, APOC1, APOC2, APOL6, APOLD1, ARAP1, ARG1, ARHGAP15, ARHGAP25, ARHGAP4, ARHGEF26, ARHGEF3, ARHGEF6, ARID3C, ARL5C, ARMCX3, ARMCX4, ARMCX6, ARRB1, ARRB2, ARRDC4, ARSG, ARSI, ASAP3, ASB13, ASPG, ASPN, ASPNAT, ASTN2, ASXL3, ATAD3A, ATAT1, ATCAY, ATF3, ATIC, ATP1A3, ATP1B2, ATP2A3, ATP2B2, ATP2B4, ATP6V0D2, ATP6V1G2, ATP8A1, ATP8B1, ATP8B4, ATXN10, AUTS2, AXIN2, B2M, B3GALT2, B3GNT5, B3GNT7, B3GNT8, B4GALNT1, B4GALT6, BACH2, BAG2, BAG6, BAIAP2L1, BAIAP3, BANK1, BASP1, BATF2, BATF3, BCAN, BCAR1, BCAS1, BCHE, BCL11B, BCL2L14, BCL7A, BEND4, BEND6, BEX1, BEX2, BEX4, BGN, BHLHE22, BHLHE41, BICC1, BICD1, BIK, BIRC3, BLNK, BLVRB, BMPER, BMPR1B, BRINP3, BRSK1, BRSK2, BSN, BSPRY, BST1, BTBD17, BTBD6, BTF3, BTG2, BTK, BTLA, C1QA, C1QB, C1QBP, C1QC, C1QL1, C1QTNF1, C1QTNF2, C1QTNF3, C1S, C3, C3AR1, C5AR2, C6, C7, CACNA1B, CACNG4, CACNG5, CAD, CADM2, CADPS, CALHM6, CAMK4, CAMKV, CAMP, CAPN5, CARD10, CARD11, CARD9, CARMIL1, CASKIN1, CASP1, CASP12, CASP4, CASP7, CASS4, CAVIN2, CBFA2T3, CCDC28B, CCDC30, CCDC57, CCDC68, CCDC8, CCDC80, CCDC85B, CCDC88B, CCKAR, CCL1, CCL11, CCL17, CCL22, CCL24, CCL4, CCL5, CCL8, CCN4, CCN5, CCR1, CCR2, CCR5, CCR7, CCR8, CCR9, CCRL2, CCT2, CCT3, CCT4, CD101, CD160, CD180, CD2, CD200, CD200R1, CD22, CD226, CD244, CD247, CD248, CD27, CD274, CD28, CD300A, CD300LB, CD300LD, CD300LF, CD302, CD36, CD37, CD38, CD3D, CD3E, CD3G, CD4, CD40, CD48, CD5, CD52, CD53, CD55, CD6, CD68, CD69, CD7, CD72, CD74, CD79B, CD80, CD83, CD84, CD86, CD8A, CD8B, CD96, CDC14A, CDC42BPB, CDC42EP4, CDCA7L, CDH1, CDH10, CDH11, CDH18, CDH6, CDK4, CDKL5, CDKN1C, CDKN2A, CDKN2B, CDON, CDS1, CDSN, CEACAM16, CEACAM19, CEBPA, CERS6, CFB, CFH, CFP, CH25H, CHCHD6, CHDH, CHGA, CHIC1, CHIT1, CHL1, CHRD, CHRDL1, CHST3, CIITA, CILP, CISD3, CISH, CITED2, CLDN11, CLDN9, CLEC10A, CLEC12A, CLEC1B, CLEC2D, CLEC3B, CLEC5A, CLEC6A, CLEC7A, CLEC9A, CLGN, CLIC4, CLIC5, CLPP, CLSTN2, CLSTN3, CLVS1, CMKLR1, CMPK2, CMTM6, CNDP2, CNMD, CNNM1, CNR2, CNTN1, COBL, COBLL1, COCH, COG5, COL11A1, COL11A2, COL12A1, COL14A1, COL15A1, COL1A1, COL1A2, COL22A1, COL24A1, COL27A1, COL28A1, COL2A1, COL4A5, COL5A1, COL5A2, COL6A3, COL6A5, COL6A6, COL9A1, COL9A2, COL9A3, COMP, CORO1A, CORO2A, COX6B2, CPAP, CPM, CPNE7, CPQ, CPXM1, CPXM2, CR2, CRABP2, CREG1, CREG2, CRIM1, CRIP1, CRISPLD2, CRLF2, CROCC, CRYZ, CSDC2, CSF1R, CSF2RA, CSF2RB, CSF3R, CSN3, CSPG4, CSPG5, CSRNP1, CST7, CTLA4, CTNNAL1, CTSC, CTSH, CTSK, CTSS, CTSW, CUL4B, CUL7, CUL9, CX3CR1, CXCL10, CXCL11, CXCL12, CXCL16, CXCL9, CXCR4, CXCR6, CYBA, CYBB, CYGB, CYP1B1, CYP27A1, CYP2U1, CYP39A1, CYP7B1, CYS1, CYSLTR1, CYSLTR2, CYTH1, CYTH4, CYTIP, CYTL1, DACH2, DACT1, DAGLB, DAPK1, DAPP1, DAXX, DCC, DCHS1, DCK, DCSTAMP, DCTN1, DCTPP1, DDHD1, DDX1, DDX3Y, DDX60, DENND1C, DENND2D, DENND3, DENND4B, DENND6B, DEPDC7, DEPTOR, DGKA, DGKQ, DHCR24, DHDH, DHH, DHRS3, DHX58, DIO2, DIXDC1, DLEU7, DLGAP1, DLL3, DMD, DMRTA1, DNAH1, DNAJB5, DNASE1L3, DNASE2, DOCK2, DOCK8, DOK2, DOK3, DOK4, DPEP1, DPEP2, DPP4, DPP6, DPPA4, DRAM1, DRAM2, DRAP1, DTX1, DTX3L, DUOX2, DUOXA1, DUSP2, DUSP4, DYNC2I2, DYNC2LI1, E2F2, EBF3, EBF4, EBI3, ECHDC1, ECHDC3, ECM2, EEF1B2, EEF1G, EEF2, EEPD1, EFCAB3, EFS, EGFLAM, EGR2, EIF2S1, EIF3B, EIF4EBP1, EIF4G1, EIF5A, EIF6, ELMO1, ELOVL4, EMX2, ENAH, ENPP1, ENPP3, ENTPD1, EOMES, EPAS1, EPCAM, EPDR1, EPHB3, EPHX2, EPSTI1, ERAP1, ERC1, ERH, ESYT1, ETV3, ETV6, EVA1B, EVI2A, EVI2B, EVL, EXOC6B, EXOSC6, EYA1, EYA4, F10, F3, F7, FABP7, FAH, FAHD1, FAIM2, FAM117A, FAM131A, FAM135B, FAM162A, FAM171A1, FAM171B, FAM181B, FAM20A, FAM20C, FAM78A, FAM89A, FAS, FASLG, FASN, FAT4, FBLN2, FBLN7, FBN1, FBN2, FBXL2, FBXO2, FCER1G, FCGR1A, FCGR2B, FCHO1, FDFT1, FDPS, FDX1, FERMT3, FES, FFAR2, FGD2, FGD3, FGFR3, FGL2, FGR, FIGN, FITM2, FLI1, FLRT1, FLT1, FLT3LG, FMN2, FMNL1, FMOD, FNDC1, FNDC4, FNTB, FOXA3, FOXL2, FOXP3, FRAT1, FRK, FRMD4B, FRY, FSCN1, FSD1, FST, FSTL1, FUT7, FXYD5, FYB1, FYN, FZD1, FZD2, FZD3, FZD6, GABRA3, GAL3ST1, GALK1, GALNT12, GALNT17, GALNT3, GAP43, GAPT, GAREM2, GART, GAS6, GATA3, GATM, GBE1, GBP1, GBP2, GBP3, GBP4, GBP5, GBP6, GBP7, GCA, GCAT, GCNT2, GDA, GDF10, GDNF, GEM, GEMIN4, GET1, GFPT2, GFRA1, GGCT, GGT5, GIMAP1, GIMAP4, GIMAP5, GIMAP6, GIMAP7, GIMAP8, GJB1, GJC3, GLDC, GLIPR1, GLIPR2, GLIS3, GLO1, GM2A, GMDS, GMFG, GNA15, GNB1L, GNGT2, GPAT2, GPC2, GPC3, GPC4, GPM6B, GPR132, GPR141, GPR160, GPR17, GPR171, GPR173, GPR174, GPR176, GPR18, GPR183, GPR34, GPR35, GPR37L1, GPR65, GPR68, GPR84, GPRASP1, GPRASP2, GPT2, GPX3, GPX7, GRAP2, GRB10, GRB14, GREM2, GRHL1, GRHL2, GRIA3, GRIK3, GRK3, GRK4, GSAP, GSDMD, GSTA4, GSTM1, GSTP1, GSX2, GTSF1, GULP1, GZMA, GZMB, GZMK, H1-0, H2BC21, HACD1, HACD2, HADH, HAS2, HAVCR2, HCK, HCLS1, HCST, HDGF, HDX, HEBP1, HECTD2, HERC6, HES1, HEXB, HGF, HHEX, HHIPL1, HHLA1, HILPDA, HK2, HK3, HLX, HMGN1, HMX3, HNRNPA0, HOGA1, HOOK1, HOXA11, HOXB4, HOXC10, HOXC4, HOXC6, HOXC8, HPGD, HR, HRH2, HS3ST3B1, HS6ST2, HSD11B1, HSD3B7, HSH2D, HSP90AA1, HSP90AB1, HSPA12A, HTR2A, HTR7, HTRA3, HTRA4, IARS2, ICAM1, ICOS, ICOSLG, ID2, ID3, IDI1, IDO1, IDO2, IDUA, IFI30, IFI44, IFIH1, IFIT1, IFIT2, IFNG, IFRD2, IFT122, IFT81, IGDCC4, IGF1, IGF2, IGF2BP1, IGF2BP3, IGF2R, IGFBP4, IGFBP5, IGFBP7, IGFLR1, IGSF10, IGSF6, IGSF9, IKBKE, IKZF1, IKZF3, IKZF4, IL10RA, IL11, IL12B, IL12RB1, IL12RB2, IL13RA1, IL13RA2, IL15, IL15RA, IL16, IL17RB, IL18BP, IL18R1, IL1A, IL1RN, IL21R, IL27, IL27RA, IL2RA, IL2RB, IL2RG, IL31RA, IL36R, IL7R, ILDR1, IMPG1, INHBA, INHBB, INPP1, INPP4A, INPP5D, INPP5J, INSL6, INSRR, INTS6L, IPCEF1, IQGAP2, IQSEC2, IRAG2, IRAK3, IRF1, IRF4, IRF5, IRF6, IRF7, IRF8, IRGM, IRS4, ISG15, ITGA1, ITGA11, ITGA8, ITGAE, ITGAL, ITGAX, ITGB2, ITGB8, ITGBL1, ITIH5, ITK, ITM2A, ITM2B, ITPRID1, JAG1, JAK2, JAKMIP1, JAKMIP2, JAM3, JAML, JCHAIN, KALRN, KCNA3, KCNA6, KCNAB2, KCNC3, KCNIP3, KCNJ10, KCNJ15, KCNK6, KCNQ5, KCNT2, KCNU1, KCP, KCTD12, KDM4B, KDM5D, KIF19, KIF1A, KIF5A, KIF5C, KIFAP3, KIT, KLC1, KLF4, KLF8, KLHDC2, KLHL22, KLHL23, KLHL42, KLHL6, KLK6, KLK8, KLK9, KLRC1, KLRC2, KLRD1, KLRG1, KLRK1, KMO, KSR2, KY, KYNU, L1CAM, LAG3, LAIR1, LAMA2, LANCL1, LAP3, LAPTM5, LARP6, LAT, LAT2, LAX1, LBP, LCK, LCP1, LCP2, LDHA, LDLR, LFNG, LGI3, LGMN, LHFPL3, LIFR, LILRA5, LILRB3, LILRB4, LIN28B, LINGO3, LMNA, LMO1, LMO2, LMO7, LMTK1, LMTK3, LONP1, LOX, LOXL1, LPAR2, LPAR4, LPAR6, LPL, LPXN, LRCH2, LRP4, LRP5, LRPPRC, LRRC15, LRRC25, LRRC32, LRRTM3, LSP1, LSR, LSS, LST1, LTA, LTB, LTBP2, LTC4S, LTK, LY6D, LY6E, LY6S, LY86, LY9, LYL1, LYN, LYNX1, LYPD6, LYSMD2, MACC1, MAD1L1, MAFB, MAG, MAGEB18, MAGEE1, MAGEH1, MALT1, MAMDC2, MAML3, MAN2B1, MANSC1, MAOA, MAP2K6, MAP3K8, MAP3K9, MAP4K1, MAPK4, MARCHF1, MARK1, MATK, MCAM, MCC, MCM2, MCRIP2, MCTP2, MDK, MECOM, MEF2D, MEFV, MEGF10, MERTK, MET, METTL1, MFAP2, MFAP4, MFAP5, MFNG, MGMT, MGST1, MGST3, MICU1, MID1, MID2, MIF, MINDY1, MINDY4, MLLT1, MLXIPL, MMACHC, MMD2, MMP12, MMP13, MMP16, MMP17, MMP2, MMP25, MMP27, MMP28, MMRN1, MMUT, MN1, MNDA, MOG, MOGS, MOXD1, MPEG1, MPL, MPO, MRC2, MRGPRG, MRPL38, MRPS18B, MRPS27, MRPS30, MRPS6, MRRF, MS4A7, MSR1, MSRB3, MST1R, MSTN, MSTO1, MTA1, MTHFD1, MTHFR, MTM1, MTMR7, MTUS1, MX1, MX2, MYB, MYBL1, MYG1, MYH10, MYH11, MYO16, MYO1D, MYO1F, MYO1G, MYO5B, MYO7B, MYT1, N4BP2, N4BP2L1, NAA35, NAAA, NACAD, NALCN, NAPSA, NBL1, NCAM1, NCAM2, NCAN, NCF1, NCF4, NCKAP1L, NCKAP5, NCR1, NDRG1, NDUFV1, NEBL, NECTIN4, NEDD4, NEDD9, NEO1, NETO1, NEURL1B, NEURL3, NFAM1, NFASC, NFATC4, NFKBID, NFKBIE, NGFR, NHS, NHSL1, NHSL2, NIFK, NKAIN2, NKAIN4, NKD2, NKG7, NKX3-2, NLGN3, NLRC3, NLRC4, NLRC5, NME4, NMI, NMNAT2, NOD1, NOD2, NOS2, NOTCH1, NOTCH4, NOVA1, NOVA2, NPC2, NPDC1, NPL, NPPC, NR1H3, NR2F6, NRP1, NRROS, NSG2, NSUN2, NTM, NTMT1, NTS, NUAK2, NUBPL, NUDC, NUDT13, NUP205, NUPR1, NUTF2, NYNRIN, OAS2, OAS3, OASL, OLFM1, OLFML3, OLIG1, OLIG2, OLR1, OMP, ONECUT2, OPCML, OSBP2, OSBPL8, OSGIN2, OSMR, OTULINL, P2RX7, P2RY1, P2RY10, P2RY12, P2RY13, P2RY14, P2RY6, P4HA3, PACS1, PACSIN1, PAG1, PAK1, PAK3, PALLD, PALM2AKAP2, PAMR1, PAPPA, PARD3, PARD3B, PARK7, PARN, PARP11, PARP12, PARP14, PARP9, PARVA, PARVB, PARVG, PAWR, PAX3, PCBD1, PCBP4, PCDH10, PCDH15, PCDH17, PCDH18, PCED1B, PCP4L1, PCSK1N, PCSK5, PCYT1B, PDCD1, PDCD1LG2, PDCD2, PDE4B, PDE9A, PDGFB, PDGFRB, PDGFRL, PDK1, PDLIM4, PDZD2, PDZD7, PDZRN4, PEG10, PEG3, PENK, PER3, PEX6, PFKFB4, PFKL, PGAP1, PGBD5, PGLYRP2, PGM5, PHB2, PHETA2, PHF11, PHGDH, PI16, PIEZO2, PIGZ, PIK3AP1, PIK3CD, PIK3CG, PIK3R5, PIK3R6, PILRA, PITPNM2, PKNOX2, PKP2, PLA1A, PLA2G15, PLA2G2D, PLA2G4C, PLAAT3, PLAC8, PLAT, PLBD1, PLCB1, PLCB2, PLCD1, PLCG2, PLCH1, PLD4, PLEK, PLEKHA4, PLEKHA6, PLLP, PLOD2, PLP1, PLPP3, PLRG1, PLTP, PLXDC1, PLXDC2, PLXNB3, PMAIP1, PMEPA1, PMF1, PNMA2, PNMA3, PNMA5, PNMA8B, PNP, POC1A, PODN, POLR1A, POLR1B, POLR1C, POLR2E, POSTN, POU2F2, POU3F1, POU3F2, POU3F3, PPARG, PPEF1, PPFIA4, PPP1R14B, PPP1R14C, PPP1R3C, PPP1R3D, PPP2R5D, PRCC, PRCP, PRDM1, PRDX6, PREX1, PRF1, PRICKLE3, PRKAR2B, PRKCB, PRKCD, PRKCH, PRKD1, PRMT1, PRMT6, PRMT7, PRODH, PROKR2, PRPH, PRPSAP1, PRR15, PRR5L, PRRC2A, PRRT2, PRSS35, PSAP, PSD4, PSMB10, PSMB8, PSMB9, PSME1, PSME2, PSMG1, PSTPIP1, PSTPIP2, PTAFR, PTAR1, PTGER2, PTGER4, PTGIR, PTGR2, PTK2B, PTN, PTPN13, PTPN18, PTPN22, PTPN6, PTPN7, PTPRC, PTPRCAP, PTPRE, PTPRF, PTPRK, PTPRO, PTPRS, PTPRU, PTPRZ1, PTRH1, PYHIN1, RAB19, RAB26, RAB36, RAB3IL1, RAB4A, RAB6B, RAB9A, RAC2, RACK1, RAMP1, RAP1GAP2, RAPGEF4, RARRES2, RASA4, RASGEF1B, RASGRF1, RASGRP1, RASGRP4, RASL11A, RASL11B, RASSF2, RASSF4, RASSF5, RBM12B, RBM14, RBM19, RBM20, RBM47, RBPMS, RBPMS2, RCN1, RDH14, REEP1, REL, RELN, RELT, REPS1, REPS2, RETSAT, RFFL, RFLNA, RFTN1, RFX6, RGMB, RGS1, RGS10, RGS2, RGS9, RHBDL3, RHOF, RHOH, RHPN2, RINL, RIPK2, RIPK3, RLBP1, RNASE4, RNASE6, RNASEL, RNF122, RNF149, RNF150, RNF180, RNF182, RNF183, RNF19B, RNF31, RNF43, RORB, RPA1, RPL13, RPL14, RPL18A, RPL27, RPL29, RPL3, RPL32, RPL36, RPL37A, RPL39L, RPLP1, RPS10, RPS14, RPS15, RPS28, RPS4Y2, RPS6KA2, RPS6KA6, RPS6KL1, RPSA, RRAGB, RRP12, RTKN, RTL1, RTL3, RTL5, RTL6, RTL9, RTN1, RTP4, RUFY3, RUNX3, RUVBL1, S1PR3, S1PR4, SALL3, SAMD3, SAMHD1, SAMSN1, SASH3, SAT1, SATB1, SCARA5, SCARF2, SCML2, SCN2B, SCN7A, SCN8A, SDC3, SEC14L5, SEC16B, SEL1L3, SELENBP1, SELL, SELP, SELPLG, SEMA3D, SEMA3E, SEMA3G, SEMA4A, SEMA4D, SEMA6B, SEPTIN1, SEPTIN3, SEPTIN4, SERBP1, SERINC5, SERPINB8, SERPINB9, SERPINE2, SERPING1, SERPINI1, SETDB2, SF3B2, SF3B4, SFRP1, SFXN1, SGCD, SH2D1A, SH2D2A, SH2D3C, SH3BGRL2, SH3BP2, SH3TC1, SHANK1, SHCBP1, SHD, SHF, SHISA7, SHMT2, SHROOM3, SHROOM4, SIDT1, SIGLEC1, SIGLEC5, SIRPA, SKAP1, SLA, SLAMF6, SLAMF7, SLAMF8, SLAMF9, SLC11A1, SLC13A3, SLC15A2, SLC15A3, SLC16A1, SLC16A10, SLC17A6, SLC19A2, SLC1A3, SLC20A2, SLC22A17, SLC23A2, SLC25A13, SLC25A25, SLC25A29, SLC25A45, SLC26A2, SLC28A2, SLC29A3, SLC2A10, SLC2A12, SLC31A2, SLC35F3, SLC36A1, SLC36A2, SLC38A3, SLC39A10, SLC39A4, SLC47A1, SLC47A2, SLC5A1, SLC5A8, SLC6A9, SLC7A11, SLC7A2, SLC7A8, SLC8A1, SLC8A3, SLC9A4, SLC9A7, SLCO2B1, SLCO5A1, SLFN5, SLIT3, SLITRK3, SLITRK5, SLITRK6, SMG5, SMO, SMOC1, SMOC2, SMPD3, SMYD5, SNCAIP, SNCG, SNPH, SNX20, SNX6, SOBP, SOCS1, SOCS2, SORCS2, SORL1, SOX13, SOX2, SOX5, SOX8, SOX9, SP100, SP110, SP140, SPATA13, SPATS2L, SPG7, SPHK1, SPI1, SPIB, SPIC, SPINT1, SPINT2, SPIRE2, SPN, SPON1, SPR, SPRY1, SPTBN4, SQLE, SQOR, SRBD1, SRGN, SRPX, SRPX2, SRSF12, ST3GAL1, ST3GAL6, ST6GAL1, ST8SIA1, ST8SIA4, STARD13, STARD4, STAT1, STAT2, STAT4, STC1, STK32A, STK32C, STK36, STMN4, STN1, STON1, STON2, STRC, STRIP2, STX1B, STX3, SUCLG2, SULF1, SULT1A1, SUPT3H, SUSD3, SV2A, SVEP1, SYCE2, SYK, SYN2, SYNE2, SYNJ1, SYNPR, SYT1, SYT6, TAF7, TAFA2, TAFA3, TAFA4, TAGAP, TAMALIN, TANC2, TANGO6, TAP1, TAP2, TAPBP, TAPBPL, TARM1, TBC1D10C, TBC1D2, TBC1D8, TBC1D9, TBL3, TBX1, TBX21, TBXAS1, TCF7, TCN1, TCP1, TDO2, TDP1, TEK, TELO2, TEP1, TES, TESC, TEX14, TEX15, TFCP2L1, TFEC, TFPI, TFPI2, TGFA, TGFBI, TGFBR1, TGFBR2, TGM2, THAP4, THBS4, THEMIS, THOP1, THY1, TICAM2, TIFA, TIFAB, TIMP1, TIMP3, TIPE2, TIPE3, TK1, TLN2, TLR1, TLR2, TLR6, TLR7, TLR8, TLR9, TLX3, TM4SF19, TM6SF1, TMC7, TMCC3, TMEFF2, TMEM106A, TMEM108, TMEM119, TMEM144, TMEM150B, TMEM169, TMEM200A, TMEM201, TMEM229B, TMEM237, TMEM26, TMEM35A, TMEM45A, TMEM50B, TMEM67, TMEM71, TMEM74, TMOD2, TMPRSS4, TMPRSS6, TMSB4X, TMTC1, TNC, TNF, TNFAIP6, TNFAIP8, TNFRSF10B, TNFRSF12A, TNFRSF13C, TNFRSF14, TNFRSF18, TNFRSF19, TNFRSF1B, TNFRSF21, TNFRSF4, TNFSF10, TNFSF11, TNFSF13B, TNFSF15, TNFSF8, TNIK, TNIP2, TNIP3, TNK2, TNN, TNNI3, TNPO3, TNS4, TOMM20, TOR3A, TOX, TPBG, TPCN1, TPCN2, TPPP3, TPRN, TPSB2, TRAF1, TRAF3IP3, TRAFD1, TRAPPC12, TRAPPC2, TREM2, TREML2, TREX1, TRIM14, TRIM21, TRIM25, TRIM29, TRIM36, TRIM56, TRIM6, TRIM67, TRO, TRPM2, TRPV4, TSEN2, TSHZ3, TSPAN15, TSPAN17, TSPAN2, TSPAN32, TSPAN7, TSPAN9, TSPYL2, TSPYL5, TTC21B, TTC3, TTC7B, TTC9, TTLL12, TTYH1, TTYH3, TUB, TUBA4A, TUBB, TUBB2B, TUSC1, TVP23A, TXK, TXNDC16, TXNRD2, TXNRD3, TYROBP, U2AF1, UBA7, UBASH3A, UBD, UBE2O, UBQLN4, UCHL1, UCP2, UNC13D, UNC5CL, UNC80, UNC93B1, USHBP1, USP18, USP35, USP44, UST, UTP4, UTY, VAMP1, VARS2, VAV1, VAV3, VDR, VEGFB, VGF, VLDLR, VMAC, VOPP1, WAS, WASF1, WASF3, WDFY4, WDR12, WDR35, WDR54, WDR77, WIZ, WNK2, WNT2B, WNT6, WSCD1, WWOX, WWTR1, XAF1, XCL1, XCR1, XK, XTBD1, XYLT1, YBX3, YDJC, ZAP70, ZBP1, ZBTB8A, ZC3H12D, ZCCHC12, ZCCHC18, ZFP36, ZFYVE21, ZFYVE9, ZMAT1, ZMAT3, ZMYND15, ZNRD2, ZSCAN18, ZSWIM6, ZUP1, ZW10
